Source: Rummagene, which extracts columns of genes from supplementary tables. Genes are given as human symbols even where the study used another organism, and not in the table's order.

Genes (8): ANPEP POU5F1 RUNX2 SOX2 GAPDH NT5E BMP2 CDH1
Column: BTM2-9-e10629.nxml-TABLE_1-Gene

Paper: PMC10905541
